Gene lists read by software from the paper's tables and supplementary files (Rummagene). Names were converted to human gene symbols, whatever the organism studied; row order is not kept.

Genes (6): RHOJ, TCOF1, KIF5B, CD40LG, IGL, CUBN
Column: IJBS-9-33.pdf-3-Unnamed_0; IJBS-9-33.nxml--Unnamed_0
Caption: Ibadan. Five major secondary metabolites screened were alkaloids, cardenolides, anthraquinones, saponins and tannins (Table **1**)  Phytochemical Analysis of Mistletoe and Host plant parts commonly usedPlant SampleTCLTCMTCSIGLIGMIGSKNLKNMKNS

Paper: PMC3644413
